Paper: PMC9452847
Source: Rummagene, which extracts columns of genes from supplementary tables. Genes are given as human symbols even where the study used another organism, and not in the table's order.

Column: DataSheet1.XLSX-cf-blue-genes
Caption: Click here for additional data file
Genes (48): CD48, EEF1A1, EEF1B2, EEF1D, EEF1G, EIF3D, EIF3E, EIF3H, EIF3L, HNRNPA1, NPM1, NSA2, RACK1, RPL10, RPL10A, RPL11, RPL12, RPL14, RPL21, RPL23, RPL24, RPL26, RPL27A, RPL3, RPL30, RPL31, RPL34, RPL5, RPL6, RPL7, RPL7A, RPL8, RPL9, RPS10-NUDT3, RPS12, RPS13, RPS14, RPS16, RPS2, RPS24, RPS25, RPS3, RPS3A, RPS4X, RPS6, RPS7, RPS8, RPSA

Column: DataSheet1.XLSX-cf-yellow-genes
Caption: Click here for additional data file
Genes (49): ADA2, ADAM19, ADPGK, AKAP9, ANKRD36B, ATOSA, BLTP2, CCDC88A, CIITA, DMTF1, FNBP4, HERPUD1, INPP4A, IRF8, LENG8, MDM4, MDN1, MIA3, MPEG1, NIBAN3, NKTR, NOTCH2, NPC1, NPIPB13, NPIPB5, OGT, PAG1, PFKFB2, PTPRE, RNF213, RUNX2, SCARB2, SFT2D2, SLC20A1, SMG1, SRRM2, SULF2, TARBP1, TCF4, TEP1, TTC14, TTC17, UGCG, USP24, VPS13D, WDFY2, WDFY4, ZDHHC17, ZFAT

Column: DataSheet1.XLSX-cf-turquoise-genes
Caption: Click here for additional data file
Genes (49): ARHGAP18, ASAP1, CCPG1, CLCN3, CORO1C, CTTN, DAAM1, DNAJB6, EIF4G3, FAXDC2, GNG11, GRAP2, GUCY1B1, HOOK3, JARID2, KCTD20, KIF2A, LIMS1, LRBA, LTBP1, MAP1LC3B, MAPRE2, MAX, MBNL1, MINDY1, MPP1, MSANTD3, MTPN, NCK2, NLK, PRDX6, PRUNE1, PTK2, PTPN12, RAB11A, RAP1B, SH3BGRL, SNAP23, SSX2IP, TAOK1, TLK1, TMEM165, TMEM50A, TRAM1, UIMC1, VPS13A, WDR44, YWHAE, YWHAZ

Column: DataSheet1.XLSX-cf-red-genes
Caption: Click here for additional data file
Genes (49): AHNAK, AKAP13, ANKHD1, ANKHD1-EIF4EBP3, ANKRD44, BAZ2B, BOD1L1, CCDC186, CD53, CHD1, CNTRL, COBLL1, CYBB, DDX39B, DDX5, DNAJC13, DOCK2, DOCK8, GLIPR1, GOLGA4, HNRNPH1, IDH3A, ITGA4, JMJD1C, KDM5A, MAP3K1, MAP3K2, MIS18BP1, NCKAP1L, NUFIP2, PCF11, PRP4K, PTAR1, PTPRC, RANBP2, REL, SETX, SF3B1, SMC6, SNRNP200, SON, SRSF11, TCERG1, TNKS2, U2SURP, UFL1, WASHC4, WSB1, ZRANB2

Column: DataSheet1.XLSX-cf-brown-genes
Caption: Click here for additional data file
Genes (48): AGAP3, ATG2A, BICRA, CASZ1, CC2D1A, CHFR, COQ8B, CPSF1, CROCC, DOCK6, EHMT1, EML2, GGA1, HSPG2, INTS1, ISOC2, LLGL2, LTBP3, LTBP4, MAD1L1, MYBBP1A, NCKAP5L, NELFA, NISCH, NPEPL1, OBSCN, OSBPL5, PAPOLA, PASK, PHLDB1, RABEP2, RAPGEF3, REXO1, RGS12, ROCK1, RRP1, SCRIB, SH2B1, STAG2, TECPR1, THOP1, TIMM44, TRIM41, TSC2, TXNRD2, VEGFA, ZBTB47, ZNF316

Column: DataSheet1.XLSX-cf-black-genes
Caption: Click here for additional data file
Genes (48): ADCY7, ARPC2, ATP13A1, CASP4, CLSTN1, CMKLR1, COLGALT1, CUEDC1, DIP2A, EIF4EBP2, EP400, FLNB, GABARAP, GOLGA8B, GRAMD1B, GTF3C1, HEXA, HNRNPF, HYOU1, INSR, KLC1, LRRK1, MBTPS1, MIDEAS, MTCL2, MYO15B, MYO18A, NLRC5, NUP210, PABPC1, PAN2, PHYKPL, PI4KA, PIGG, PLEC, PLXNB2, PTGES3, PTPRS, RECQL5, RELT, RHBDF2, SH3TC1, SLC38A10, SRGAP2, SZT2, TRRAP, TTLL3, ZFYVE26

Column: DataSheet1.XLSX-cf-purple-genes
Caption: Click here for additional data file
Genes (49): API5, ARHGEF6, BIRC3, CBX5, CCDC180, CDC40, CEP120, CNOT1, COPB2, CRACD, CTIF, DDX3X, DDX46, EPRS1, FADS1, FEM1B, FNBP1, G3BP1, HNRNPDL, HNRNPU, IFIH1, IKZF1, IQGAP1, KLF6, LRPPRC, MALT1, MCF2L2, MCL1, PDCD4, POLR2B, PPP4R3A, PRPF40A, RB1CC1, RBL2, RESF1, SAMD9, SCAF11, SKIL, SP100, SRSF1, STARD7, STK17B, THRAP3, TMPO, TOP2B, TPR, TRIM22, ZNF106, ZNF146

Column: DataSheet1.XLSX-cf-magenta-genes
Caption: Click here for additional data file
Genes (45): ADORA2A, ANKMY1, C13orf46, CACNB1, DHX9, EIF4A2, EPHX2, FAM234A, FANCA, FBRSL1, FMR1, GOLPH3, HAPSTR1, HNRNPC, HNRNPR, IFT122, INPPL1, KATNB1, MCF2L, NLRX1, PACS2, PAK2, PDCD6IP, PDGFB, PHLPP1, PIK3CA, PLD3, PLOD1, PPM1N, PPP4R2, RAB22A, REST, RFX1, RFX2, RIPOR3, SFXN5, SH3BP5L, SIN3B, SMTN, SOCS4, SPG7, SPOP, USO1, VPS4B, WAPL

Column: DataSheet2.XLSX-exo-turquoise-genes
Caption: Click here for additional data file
Genes (50): ACRBP, ANO6, ASAH1, BEX3, CD226, CMIP, EIF2AK1, EIF4G3, ESAM, ETFA, FAXDC2, GFI1B, GRAP2, H2AC6, HOOK3, ITFG1, ITGB1, ITM2B, KCTD20, KIF2A, LEPROT, LIMS1, LRBA, MAP3K5, MAPRE2, MAX, MBNL1, MFSD1, MOB1B, MPP1, MTPN, MTURN, NAP1L1, NLK, NPTN, PAIP2, PCGF5, PHKB, PTPN12, SKAP2, SMIM3, SNAP23, SPARC, STON2, SUSD1, TAGLN2, TLK1, TRAM1, VCL, YWHAZ

Column: DataSheet2.XLSX-exo-green-genes
Caption: Click here for additional data file
Genes (49): ALAS2, ASCC2, BAG1, BCL2L1, C9orf40, CHPT1, CISD2, DCAF12, FOXO3, GCLC, GLRX5, GPR146, GSPT1, GYPC, HAGH, HBA1, HBA2, HBB, IFIT1B, JAZF1, MAP2K3, MARCHF8, MARK3, MICAL2, MIMS2, MKRN1, MXI1, NFIX, OPTN, PHOSPHO1, PLCL2, PSMF1, RANBP10, RBM38, RNF10, RNF123, RPIA, SELENBP1, SLC14A1, SLC25A37, SLC25A39, SLC4A1, STRADB, TENT5C, TFDP1, TMOD1, TSPAN5, VCF1, YBX3

Column: DataSheet2.XLSX-exo-blue-genes
Caption: Click here for additional data file
Genes (50): ADAP1, AKNA, ANKFY1, ARHGAP30, ARHGAP9, ARHGDIA, ARHGEF1, ATXN1, BCL9L, BRD1, BRD2, CARD11, CCAR2, CCDC69, CERK, CORO1A, CSK, CSNK1G2, CYFIP2, CYTH1, DEF6, DNAH14, EFHD2, EHMT2, ELF4, FMNL1, GRK2, INPP5D, INTS1, JADE2, KIAA0930, KIF21B, KLF13, MLLT6, MOB3A, MYO1G, NUMA1, OGDH, OGFR, PKN1, PREX1, PRKCSH, RABL6, RUNX3, SASH3, SEPTIN9, SIPA1, STK10, TLE5, VPS16

Column: DataSheet2.XLSX-exo-yellow-genes
Caption: Click here for additional data file
Genes (50): ACTN4, AKAP7, AP3D1, APEH, ARL6IP1, ATXN2L, BIRC2, CARD10, CDC27, CEP135, COPS2, DCUN1D1, DYNC1LI1, EIF1B, EIF3B, EPB41, FDPS, FGFR1OP2, FUS, GTF2B, HAUS6, ISCA1, KHSRP, KIAA1586, KNL1, KNOP1, MBNL3, NACC1, NADSYN1, NPAT, PCMTD1, PDXK, PICALM, PKN2, PPM1G, SCAF1, SEC62, SLC35A4, SLF1, SNCA, SUCO, SWT1, TEX10, TUBGCP2, TXNDC16, UBR2, USP12, USP15, YIF1A, YIPF6

Column: DataSheet2.XLSX-exo-brown-genes
Caption: Click here for additional data file
Genes (50): EEF1B2, FAU, RACK1, RPL11, RPL12, RPL13, RPL13A, RPL14, RPL18, RPL19, RPL23, RPL23A, RPL24, RPL27, RPL27A, RPL28, RPL29, RPL3, RPL30, RPL31, RPL32, RPL34, RPL35, RPL37, RPL38, RPL39, RPL7A, RPLP1, RPLP2, RPS11, RPS12, RPS13, RPS14, RPS15, RPS15A, RPS16, RPS18, RPS19, RPS20, RPS21, RPS23, RPS25, RPS27, RPS27A, RPS28, RPS5, RPS6, RPS7, RPS8, RPSA

Column: DataSheet2.XLSX-exo-red-genes
Caption: Click here for additional data file
Genes (42): ARL4A, BNIP3L, BPGM, CHD3, COQ4, DGKZ, DNAJB4, ERI1, FBXO7, GAPT, GYPA, GYPB, HEMGN, LUC7L, MINPP1, MOSPD1, NCOR2, NSUN3, OPA1, PCMTD2, PGAP6, PGPEP1, POLR1D, PTGES3, RAB2B, RBM12, RGCC, RNF14, SAMD9, SLC25A46, SRR, ST13, TASOR, TBCEL, TCP11L2, TFDP2, TMEM184B, TRIM23, UBE2B, UBE2D3, WDR48, YOD1
